Paper: PMC9714148
Source: Rummagene, which extracts columns of genes from supplementary tables. Genes are given as human symbols even where the study used another organism, and not in the table's order.

Column: 40104_2022_791_MOESM2_ESM.xlsx-Table_S2-Unnamed_3
Caption: tissues from Landrace pigs at four postnatal time points (including postnatal days 30, 60, 1**2**)  Additional file 2: Table S1. Summary of MeRIP-seq data in this study. Table S2. Genes expressed under significant 5mC and m6A interaction effects in postnatal skeletal muscle development. Table S3–S6. RNA expression data were used in this study. Table S7–S10. Consensus m6A peak identification of the four postnatal stages by exomePeak
Genes (9): ACTN3, CLIP1, ENO3, FBXO40, PFKFB1, PGM1, PHKB, SLC7A2, TMOD4

Column: 40104_2022_791_MOESM2_ESM.xlsx-Table_S3-Unnamed_1
Genes (41): ALKBH5, DNMT1, DNMT3A, DNMT3B, FTO, HNRNPA2B1, HNRNPC, IGF2BP1, IGF2BP2, IGF2BP3, MBD1, MBD2, MBD3, MBD4, MECP2, METTL14, METTL3, NEIL1, NTHL1, RBM15, RBM15B, RBMX, SMUG1, TDG, TET1, TET2, TET3, UHRF1, UHRF2, UNG, VIRMA, WTAP, YTHDC1, YTHDC2, YTHDF1, YTHDF2, YTHDF3, ZBTB33, ZBTB38, ZBTB4, ZC3H13

Column: 40104_2022_791_MOESM2_ESM.xlsx-Table_S4-Table_S4_RNA_expression_data_read_count_of_the_5mC_writers_and_the_m6A_writers_from_27_C2C12_myoblast_samples
Genes (6): DNMT1, DNMT3A, DNMT3B, METTL14, METTL3, WTAP
